Paper: PMC7564962
Gene lists read by software from the paper's tables and supplementary files (Rummagene). Names were converted to human gene symbols, whatever the organism studied; row order is not kept.

Column: microorganisms-08-01323.nxml--Genes
Caption: some identified in up to 10 different genes, as shown in Table 2 and **Table 3**  List of predicted transcription factors targeting 11 genes significantly expressed during infection with bovine coronavirusAREB6YY1LMO2NKX2-5C-RelE47RORAlpha1HLFE4BP4ARNTCREB
Genes (11): CEBPB CEBPD IL6 IRF1 NANS RHOA SRC TLR7 TLR9 TP53 TRAF2

Column: microorganisms-08-01323.nxml--Transcription_Factor
Genes (10): ARNT CREB1 HLF LMO2 NFIL3 NKX2-5 REL TCF3 YY1 ZEB1
